Paper: PMC10897180 (part 3 of 3)
Gene lists read by software from the paper's tables and supplementary files (Rummagene). Names were converted to human gene symbols, whatever the organism studied; row order is not kept.

Column: 41467_2024_45984_MOESM9_ESM.xlsx-Feuil1-Unnamed_4
Genes (260): A3GALT2, ACADL, ADAR, ANO3, AP1S3, ARL9, ASB13, ASCL3, ASCL5, ATP10A, ATP5PD, ATP6V1F, B4GALT5, BATF, BST2, CAPZA2, CCDC180, CCNYL1, CD274, CD69, CD86, CD8A, CELA3A, CGN, CHIC1, CHMP4B, CHMP5, CIAO2B, CITED4, CLIC4, CLIC5, CMPK2, CNTNAP3, COA4, CRYGN, CRYGS, CST9, CTRL, CTSS, CYSLTR2, DAXX, DCDC1, DDX60, DHX58, DNAJC13, DPP4, DTX3L, DYRK4, EFCAB10, EIF2AK2, EIF3K, ENHO, EPSTI1, FAM135B, FAP, FAT3, FBXO15, FBXO39, FIGN, FIS1, FLNB, FOXD4, FYRD1, GAB2, GADD45G, GBP2, GBP3, GBP4, GBP6, GBP7, GDPD4, GPR27, GUCY2C, GZMA, H1-1, H1-5, H2AC25, H2BC11, H2BC12, H2BC13, H2BC14, H2BC15, H2BC3, H4C14, H4C16, HAP1, HCRT, HCST, HDC, HDX, HELZ2, HFM1, HMCN1, HMGN3, HTR3B, IFI35, IFIH1, IFIT1, IFIT2, IFIT3, IL10, IL15, IL17A, IL36G, ILDR1, IQCF3, IRF1, IRF7, IRF9, IRGM, ISG20, JAML, KCNA2, KCNA5, KLHL33, KMO, KRTAP1-5, LCN10, LITAF, LMO2, LPXN, MAP3K8, MCOLN2, MELK, MITD1, MORC3, MORN2, MOV10, MRPL14, MRPL30, MRPS24, MVB12A, MX2, MXRA8, NAA20, NALF1, NAMPT, NDUFB4, NDUFS5, NDUFV3, NLRC5, NMI, NOX4, NPM3, NPVF, NR0B2, NSMCE1, NUDT11, OAS2, OAS3, OASL, OBP2A, OGFR, PARK7, PARP10, PARP11, PARP12, PARP14, PARP9, PATE2, PCDHB10, PCGF5, PLA2G2A, PLAAT1, PLAAT3, PLAC8, PLPPR1, PML, PPA1, PPM1K, PSMB10, PSMB8, PSMB9, PSME1, PSMG1, PTTG1, PYHIN1, RABEPK, RBM43, RFC3, RIGI, RNF114, RNF151, RNF213, RPL13, RPP25, RSAD2, RSPO3, RTP4, S100Z, SAMD9L, SAMHD1, SARNP, SCAMP1, SDC3, SDHB, SEC61G, SELENOW, SERPINI1, SETDB2, SH3BP2, SINHCAF, SLC25A22, SLC43A1, SLFN12, SLFN5, SLIRP, SMCHD1, SNRPD2, SNX2, SOCS1, SP100, SP110, SP140, SPINK2, SPRR1B, SPRR2G, SRPX2, STAT1, STAT2, STOML1, SVBP, TACSTD2, TAPBP, TCEAL9, TCF15, TDRD7, TENT4A, TFCP2L1, TLR7, TMEM106A, TMEM171, TMEM178B, TMEM184B, TNFSF10, TNP2, TOMM20, TOR1AIP2, TPX2, TRAFD1, TRDN, TRIM14, TRIM21, TRIM25, TRPM6, TSPO, TUBA8, UBA7, UBE2L6, UPP1, USP18, USP25, VAMP8, VWA3B, VWA5A, WASF1, XAF1, ZBP1, ZNFX1, ZUP1

Column: 41467_2024_45984_MOESM9_ESM.xlsx-Feuil1-Unnamed_5
Genes (1308): ABCA2, ABCA3, ABCA7, ABCC4, ABL1, ACADM, ACADSB, ACAP1, ACAP3, ACBD5, ACCS, ACP2, ACSS1, ACSS2, ACTN1, ACTN4, ACVR1B, ADAM19, ADAMTS10, ADCY6, ADCY7, ADD1, ADD3, ADGRE5, ADGRL1, ADNP, AEBP2, AFF1, AFF3, AFF4, AFG3L2, AFMID, AGAP2, AGFG2, AGL, AGO1, AGO2, AGO3, AGPS, AGTPBP1, AHCTF1, AIFM1, AKAP11, AKAP13, AKAP8, AKAP8L, AKAP9, AKNA, ALG11, ALG9, ALKBH8, ALS2CL, AMD1, AMPD3, ANAPC1, ANAPC5, ANKHD1, ANKRD11, ANKRD12, ANKRD13A, ANKRD23, ANKRD44, ANKRD52, ANO10, ANXA11, AP2A2, AP2B1, AP4M1, APBB3, APC, APPL1, AR, ARAP2, ARB2A, ARF6, ARFGAP1, ARFGEF1, ARFGEF2, ARHGAP18, ARHGAP27, ARHGAP31, ARHGAP4, ARHGAP45, ARHGAP5, ARHGAP9, ARHGEF1, ARHGEF18, ARID1A, ARID2, ARID3B, ARL5B, ARMCX2, ARPC1B, ARRB1, ARV1, AS3MT, ASAP1, ASH1L, ASXL1, ATAD2, ATAT1, ATE1, ATG2A, ATG2B, ATG9A, ATL3, ATN1, ATP10D, ATP11A, ATP11B, ATP13A3, ATP1B1, ATP2A2, ATP2A3, ATP2B1, ATP2C1, ATP7A, ATP8B2, ATPAF1, ATR, ATRN, ATXN1, ATXN2L, ATXN7L3, AVL9, AXIN1, AXIN2, B4GALNT1, B4GALT1, BACH2, BAZ1A, BAZ1B, BAZ2A, BCAS3, BCKDHB, BCL11B, BCL2, BCL2L11, BCL7A, BCL9, BCL9L, BCOR, BICRA, BIN2, BIRC6, BLM, BMP2K, BMS1, BOD1L1, BPTF, BRAF, BRD4, BRWD1, BRWD3, C2CD2, CAAP1, CABIN1, CABLES2, CACNB1, CAD, CALCRL, CAMK1D, CAMKMT, CAMSAP1, CAMSAP2, CAPN2, CARD6, CARF, CARMIL2, CARNS1, CASD1, CBL, CBX3, CBX7, CCDC134, CCDC171, CCDC186, CCNL1, CCR3, CD200R1, CD28, CD4, CD44, CD6, CDAN1, CDC14B, CDC25B, CDC37L1, CDC7, CDK11B, CDK13, CDK16, CDK19, CDK2, CDK6, CDK7, CDK8, CDON, CDT1, CDYL, CELF1, CELSR1, CENPC, CEP135, CEP162, CEP170, CEP192, CEP295, CEP350, CEP97, CERK, CERS6, CERT1, CFP, CHD2, CHD3, CHD4, CHD6, CHD7, CHD8, CHD9, CHM, CHML, CILK1, CIRBP, CKLF, CLASP1, CLASP2, CLCF1, CLCN3, CLIP1, CLK1, CLK4, CLOCK, CLTC, CMC4, CNNM3, CNOT1, CNST, COG1, COP1, COPA, CORO1C, CPEB2, CPEB4, CPM, CRAMP1, CREBBP, CREBL2, CREBZF, CRTC3, CRY1, CSNK1D, CSPP1, CTCF, CTDSP1, CTDSP2, CTNS, CUL3, CUL4B, CUL5, CYTH3, DCAF10, DCAF6, DCK, DDHD1, DDHD2, DDX10, DDX11, DDX17, DDX23, DDX3Y, DDX46, DDX50, DDX6, DENND1A, DENND4A, DENND4B, DEPDC5, DGKE, DHCR24, DHCR7, DHX35, DHX36, DHX40, DHX57, DICER1, DIP2B, DISP1, DLD, DLG1, DLG4, DMTF1, DMXL1, DNAH8, DNAJC10, DNM1L, DNMBP, DOCK11, DOCK8, DONSON, DOP1A, DPAGT1, DPY19L3, DSTYK, DTX1, DTX3, DUSP1, DUSP10, DUSP7, DVL3, DYNC1H1, DYNC1LI2, DYRK1B, ECE1, ECHS1, EIF2AK1, EIF3B, EIF4E, EIF4G1, EIF4H, ELF4, ELOVL7, ELP4, EMC1, EML3, EML5, ENTPD4, ENTPD5, ENTPD6, ENTPD7, EP300, EPB41, EPHB6, EPRS1, EPS15, ERCC4, ERCC6, ERF, ERI2, ERMARD, ERN1, ETS1, EXOC1, EXOC2, EXT1, EXTL2, FAM120A, FAM13B, FAM193B, FAM3A, FAM78A, FAN1, FASN, FASTK, FBRS, FBXL20, FBXO11, FBXO32, FCHO2, FHL3, FKBP5, FLNA, FLOT2, FMNL1, FMO5, FNIP1, FNTB, FOXK1, FOXO1, FOXP1, FRA10AC1, FRMD8, FRY, FRYL, FUCA1, FUCA2, FUS, FYB1, FYN, G2E3, GAA, GABARAPL2, GABBR1, GAK, GALNT1, GALNT2, GALNT6, GBA2, GCC2, GCLC, GCLM, GDI1, GFPT1, GGT5, GID4, GIGYF1, GIMAP8, GIT1, GLCE, GLMN, GMCL1, GMEB2, GMIP, GNA11, GNL3L, GNPDA1, GNPTAB, GOLGA3, GOLGA4, GOLGB1, GOLM2, GOLPH3L, GOSR1, GPATCH8, GPCPD1, GPR132, GPR174, GPR183, GPR21, GPRASP3, GPRC5B, GRAMD1A, GRAMD1B, GRAMD4, GRAP2, GRK2, GRK6, GSK3B, GSPT1, GTF2I, GTF3C1, GTF3C2, GTPBP10, GTPBP4, GUCD1, GXYLT1, H1-0, H6PD, HAUS6, HBS1L, HCFC1, HDAC5, HDAC7, HDDC3, HEATR3, HEATR5A, HEATR5B, HEATR6, HECTD1, HERC1, HERPUD1, HIPK1, HIPK3, HJURP, HLTF, HMGCS1, HNRNPA3, HNRNPD, HNRNPDL, HNRNPH1, HNRNPH3, HNRNPR, HNRNPU, HNRNPUL1, HNRNPUL2, HOOK1, HOOK3, HPS3, HPS5, HS3ST3B1, HSPBAP1, HTRA2, HTT, HUWE1, HVCN1, HYCC2, IARS1, IBTK, ICE2, IDI1, IFFO1, IFT172, IFT25, IFT38, IFT46, IFT80, IGF1R, IKZF1, IKZF3, IL27RA, IL6R, IMPACT, IMPDH1, INPP4A, INPP4B, INPP5E, INPP5F, INSR, INSYN2B, INTS6L, IPO8, IQGAP1, IQGAP2, IREB2, IRF2BPL, IRF6, ITGA4, ITGA6, ITGB3, ITPKB, ITPR3, IVNS1ABP, IWS1, IZUMO4, JADE2, JAK1, JKAMP, JMJD1C, KANSL1, KAT7, KATNBL1, KBTBD11, KCNN4, KCTD2, KCTD9, KDM2A, KDM2B, KDM3A, KDM3B, KDM5A, KDM5B, KDM5C, KDM5D, KDM6A, KDM6B, KDM7A, KHDRBS1, KHSRP, KIDINS220, KIF1B, KIF1C, KIF21B, KIF2A, KIF3B, KLF13, KLF2, KLF3, KLF7, KLHDC10, KLHDC2, KLHL24, KLHL28, KLHL5, KLHL6, KLRD1, KMT2A, KMT2B, KMT2C, KMT2D, KMT2E, KMT5B, KPNA6, KPNB1, KRAS, KREMEN1, KTN1, LANCL1, LARP4, LARS1, LASP1, LATS1, LATS2, LBR, LCLAT1, LCOR, LDLRAP1, LEF1, LEMD3, LENG8, LFNG, LIG3, LIMD1, LMBR1L, LMBRD2, LMO4, LNPEP, LONP2, LPAR5, LPCAT3, LPIN1, LPP, LRBA, LRCH4, LRP6, LRPPRC, LRRC8A, LRRC8B, LRRC8C, LRRCC1, LRRFIP1, LSS, LTN1, LUC7L, LUC7L3, LYPD6B, LYSMD3, LYST, MACF1, MADD, MALT1, MAN2A2, MAN2C1, MANEA, MAP2K5, MAP2K6, MAP2K7, MAP3K1, MAP3K12, MAP3K3, MAP3K4, MAP3K7, MAP4K2, MAP4K4, MAP4K5, MAPK8IP3, MARF1, MARK4, MATR3, MBD6, MBLAC2, MBTPS1, MCCC1, MCM3AP, MCTS2, MDM4, MDN1, MECP2, MED12, MED13, MED13L, MED16, MED23, MED24, MEF2D, MFHAS1, MGA, MGAT5, MIA3, MIB1, MICAL3, MICU3, MIDN, MIER1, MINDY1, MINDY2, MINK1, MKNK2, MLF2, MLLT1, MLLT6, MMD, MMS22L, MOB3A, MOCS1, MPHOSPH9, MPRIP, MRPL48, MRPS31, MRTFB, MSH6, MSL1, MSL2, MTHFD1, MTIF2, MTMR1, MTMR10, MTMR14, MTMR7, MTOR, MTR, MTRF1L, MTSS1, MTURN, MVB12B, MYB, MYO10, MYO9A, MYO9B, MYSM1, N4BP2, N4BP2L2, NAA15, NAT10, NBEAL1, NBEAL2, NCBP3, NCDN, NCK2, NCLN, NCOA2, NCOA6, NCOR1, NCOR2, NDOR1, NDST2, NEK9, NEMF, NEMP1, NEMP2, NFAT5, NFATC3, NFIC, NHLRC3, NIPAL1, NIPBL, NISCH, NKTR, NOL9, NOP14, NOTCH2, NPAT, NPC1, NR2C1, NRIP1, NSD1, NT5DC1, NUCKS1, NUCLEOLIN, NUMA1, NUMB, NUP155, NUP160, NUP214, NUS1, NVL, OCRL, OFD1, OGA, OGT, OPA1, ORAI2, ORC4, OSBP, OSBPL8, OTUD4, OTULINL, P2RX4, PABPN1, PACS1, PACS2, PAG1, PAK2, PAQR7, PARP4, PARP8, PATL1, PATZ1, PAXBP1, PBRM1, PBX2, PCBP2, PCCA, PCF11, PCGF1, PCGF3, PCM1, PCMTD1, PCNX3, PCSK7, PDCD4, PDCD6IP, PDE3B, PDE4D, PDE7A, PDLIM4, PDPK1, PDPR, PDS5A, PDXDC1, PDZD8, PEAK1, PER1, PGAP1, PGGT1B, PGM2L1, PGM3, PGRMC2, PHC3, PHF10, PHF12, PHF14, PHF20L1, PHF8, PHKA2, PHKB, PHLDB2, PHTF2, PI4KA, PIEZO1, PIGB, PIGO, PIK3CA, PIK3CD, PIK3CG, PIK3R1, PIP4K2B, PIP5K1C, PITPNM1, PKD1, PLCB2, PLCB3, PLCG1, PLEC, PLEKHA5, PLEKHG2, PLEKHM3, PLEKHO2, PLPBP, PNISR, PNN, PNPLA6, PNPLA8, POLE2, POLN, POLR1A, POLR2A, POLR3D, POLR3G, PPARD, PPCDC, PPFIA1, PPM1B, PPOX, PPP4R3A, PPP6R2, PPP6R3, PRDM2, PREPL, PREX1, PRIMPOL, PRKACA, PRKCA, PRKCH, PRKCI, PRKD2, PRKD3, PRKDC, PRP4K, PRPF38B, PRPF39, PRPF40A, PRPF8, PRR14L, PRRC2B, PSD4, PSMD2, PSPC1, PTBP2, PTCH1, PTEN, PTGR3, PTP4A2, PTPN12, PTPN2, PTPN4, PUM2, PURB, PURG, PVR, PYGO2, QPRT, QSER1, R3HDM1, R3HDM2, RAB11FIP1, RAB11FIP2, RAB1A, RAB3GAP2, RAB6B, RABEP1, RAD21, RAD50, RAD54L2, RAI1, RALGAPA1, RALGAPA2, RALGAPB, RAPGEF1, RAPGEF4, RASA1, RASA3, RASAL3, RASGRP1, RASSF2, RAVER2, RB1, RB1CC1, RBBP6, RBL2, RBM10, RBM14, RBM19, RBM25, RBM26, RBM6, RC3H1, RC3H2, RDH10, RDX, RECQL, RELL1, REV3L, RFLNB, RFX1, RFX3, RFX7, RGP1, RHBDD2, RHOT2, RICTOR, RIF1, RIOX2, RIPOR1, RMND5A, RNF10, RNF145, RNF167, RNF170, RNF43, RNF44, ROCK1, ROCK2, RP2, RPA1, RPGR, RPP40, RPRD2, RPS6KA1, RPS6KA3, RPS6KB1, RRAGB, RREB1, RRP1B, RSBN1, RSF1, RSPRY1, RTEL1, RTTN, RXRA, S1PR1, SACM1L, SACS, SATB1, SBF1, SBK1, SBNO1, SCAF8, SCAP, SCAPER, SCD5, SCLT1, SEC14L1, SEC16A, SEC22C, SEC24A, SEC24B, SEC24C, SEC31A, SEC61A2, SEL1L, SEMA4A, SEMA4D, SENP3, SENP5, SENP6, SESN1, SETD1A, SETD1B, SETD2, SETD5, SETDB1, SETX, SF1, SFSWAP, SFXN3, SGMS1, SGSH, SH2B3, SH3PXD2A, SHC1, SHKBP1, SHPRH, SIDT2, SIK1, SIMC1, SIN3A, SIPA1, SIRAL2, SKI, SKIC2, SLA2, SLAIN2, SLC12A6, SLC12A7, SLC16A6, SLC17A9, SLC1A5, SLC20A1, SLC23A2, SLC25A11, SLC25A23, SLC25A35, SLC25A36, SLC25A37, SLC25A4, SLC26A2, SLC28A2, SLC2A3, SLC35B3, SLC35B4, SLC35C1, SLC35F2, SLC36A1, SLC36A4, SLC38A1, SLC38A10, SLC38A12, SLC38A7, SLC38A9, SLC39A10, SLC43A2, SLC44A1, SLC4A7, SLC52A2, SLC66A3, SLC6A6, SLC9A6, SLF1, SLF2, SLK, SLMAP, SMAD3, SMAD7, SMARCA2, SMARCA4, SMARCA5, SMARCC1, SMARCD1, SMC4, SMC5, SMC6, SMG1, SMG6, SMURF1, SMURF2, SNAPC4, SNRNP200, SNX16, SNX27, SNX30, SNX33, SOCS4, SON, SOS2, SP1, SP3, SP4, SPEF2, SPEN, SPICE1, SPN, SPRED2, SRCAP, SREBF2, SREK1, SRPK1, SRRM2, SRSF2, SSH1, ST3GAL1, ST6GAL1, ST8SIA1, STAG1, STARD7, STAT5B, STIM1, STK10, STK38, STRN3, STT3A, STT3B, STX17, STXBP5, STYX, SUN1, SUN2, SUZ12, SV2A, SVIL, SYDE1, SYNCRIP, SYNE1, SYNJ2, SYTL2, SZT2, TAB2, TACC1, TAF1, TAF2, TAF5L, TANGO6, TAOK1, TAOK2, TARDBP, TASOR, TBC1D13, TBC1D17, TBC1D23, TBC1D2B, TBC1D5, TBC1D8B, TBL1XR1, TBXA2R, TCERG1, TCF20, TCF7, TDRKH, TECPR1, TENT4B, TENT5C, TEP1, TET1, TET2, TET3, TEX2, TFE3, TGFBR2, TGFBR3, TGFBRAP1, THADA, THOC2, THRA, THY1, TIA1, TIPE1, TLE3, TLE5, TLK1, TLN1, TM9SF2, TM9SF3, TMC6, TMC8, TMCC1, TMEM106B, TMEM109, TMEM131, TMEM135, TMEM184C, TMEM245, TMEM42, TMEM62, TMEM64, TMEM65, TMEM94, TMIE, TMPPE, TMX4, TNKS, TNPO2, TNPO3, TNRC6A, TNRC6B, TNRC6C, TOB1, TOGARAM1, TOP1, TOP2B, TPCN1, TPP2, TPR, TPRA1, TRAF1, TRAM2, TRAPPC10, TRAPPC8, TRIB2, TRIM24, TRIM33, TRIM39, TRIM44, TRIP11, TRMT11, TRPM7, TRRAP, TSEN2, TSPYL2, TSPYL4, TTC13, TTC14, TTC28, TTC3, TTC38, TTC7A, TTC7B, TTLL4, TTYH3, TUBGCP2, TUG1, TULP4, U2AF2, UBASH3B, UBE2H, UBE2Q2, UBE2W, UBE2Z, UBE3A, UBE3C, UBE4B, UBN1, UBP1, UBR1, UBR2, UBR3, UBR5, UFD1, UFL1, UHMK1, UIMC1, ULK3, UPF1, URB1, USO1, USP15, USP22, USP24, USP28, USP34, USP36, USP37, USP48, USP5, USP53, USP7, USP9X, USPL1, UTP20, UTRN, UVRAG, UVSSA, VAMP1, VIPR1, VPS13B, VPS13C, VPS13D, VPS8, WAPL, WASF2, WDR12, WDR26, WDR41, WDR6, WDR76, WDR81, WIPF2, WNK1, WRN, WWP1, XKRX, XPO1, XPO4, XPO7, XPR1, XYLT1, XYLT2, YEATS2, YLPM1, ZBTB11, ZBTB20, ZBTB26, ZBTB37, ZBTB4, ZBTB41, ZC3H11A, ZC3H6, ZDHHC3, ZFC3H1, ZFP36L2, ZFR, ZKSCAN8, ZMAT3, ZMIZ1, ZMIZ2, ZMPSTE24, ZMYM2, ZMYM5, ZNF318, ZNF431, ZNF445, ZNF568, ZNRF1, ZNRF3, ZRANB1, ZSCAN26, ZSWIM8, ZZEF1, ZZZ3
